Source: Rummagene, which extracts columns of genes from supplementary tables. Genes are given as human symbols even where the study used another organism, and not in the table's order.

Genes (11): ACTB, DEFB1, DICER1, DROSHA, GAPDH, MVK, PGK1, POLR2A, PPIA, RPLP0, TMEM222
Column: pone.0115592.s006.docx-0-NCFM; pone.0115592.s006.docx-0-NCFM_1; pone.0115592.s006.docx-0-NCFM_2; pone.0115592.s006.docx-0-NCFM_3; pone.0115592.s006.docx-0-NCFM_4; and 7 more
Caption: Comprehensive ranking of reference gene candidates by calculation of a geometric mean – HT29 data set. (DOCX)  Click here for additional data file

Genes (9): ACTB, DEFB1, DICER1, DROSHA, GAPDH, MVK, PPIA, RPLP0, TMEM222
Column: pone.0115592.s008.docx-0-NCFM
Caption: Mean standard deviation (s.d.) of reference genes using the comparative ΔCq method – VK2/E6E7 data set. (DOCX)  Click here for additional data file

Genes (10): ACTB, DEFB1, DICER1, DROSHA, GAPDH, MVK, POLR2A, PPIA, RPLP0, TMEM222
Column: pone.0115592.s008.docx-0-GR-1
Caption: Mean standard deviation (s.d.) of reference genes using the comparative ΔCq method – VK2/E6E7 data set. (DOCX)  Click here for additional data file

Paper: PMC4272277
